Paper: PMC10859749
Source: Rummagene, which extracts columns of genes from supplementary tables. Genes are given as human symbols even where the study used another organism, and not in the table's order.

Column: fgene-14-1234693.nxml-TABLE_2-Loci
Genes (12): SBNO1, ILRUN, CELSR2, FADS1, DOCK6, ABCA8, ADH1B, APOC1, PLEC, TRPS1, HNF4A, LPL
